Gene lists read by software from the paper's tables and supplementary files (Rummagene). Names were converted to human gene symbols, whatever the organism studied; row order is not kept.

Genes (161): LAMC1, IL6, NTF3, TNC, CADM3, IL1B, COMP, HLA-DMB, THBS1, HLA-B, PDGFB, NGF, OSM, LIF, TGFB3, COL6A3, MPZL1, LAMA4, KITLG, HBEGF, FLT3LG, PGF, PTPRC, GP1BA, ICAM2, EREG, CSF3, BMP2, HLA-DRA, VTN, ESAM, GAS6, TNFSF14, CD80, GRN, IL7, LAMB1, HLA-DRB5, CCL14, CD22, PECAM1, HLA-F, EFNB2, EFNB3, HLA-DPB1, COL1A1, SEMA3C, TNFSF10, NRG1, THY1, PTPRM, BTLA, GDF5, FGF9, CXCL12, CSF2, CCL4, HLA-DRB1, TNFSF12, THBS4, PTN, TNFSF4, LAMB2, SEMA4A, COL6A1, CD86, JAM3, FGF7, EFNA5, CSF1, L1CAM, TNFSF13B, ANXA1, CALCA, BDNF, VEGFA, CCL3L1, MSTN, IL2, IL4, HLA-C, IL33, ANGPT1, FN1, MIF, SEMA4D, HLA-DPA1, PDGFA, CDH5, SEMA6A, CD40LG, MDK, LGALS9, PDGFC, CDH2, CD46, VEGFB, TNF, EFNA1, TNXB, GH1, COL4A2, ANGPT2, THBS2, IL15, HLA-DQA1, FGF10, SEMA6B, DLL1, TGFB2, CCL3, CD48, CCL2, FCER2, ANGPTL1, APP, PDGFD, CD99, SELL, TGFA, HLA-A, DLL4, HLA-E, PROS1, VEGFC, ANGPTL4, THBS3, BMP4, C3, IL34, ADGRE5, ITGB2, NEGR1, C5, IL1A, HGF, COL1A2, EFNA4, HLA-DMA, JAM2, COL6A2, COL4A1, JAG1, AREG, LAMA5, ANGPTL2, BMP5, TGFB1, LAMA2, IGF1, EFNB1, FGF1, RETN, ICAM1, CXCL2, FGF2, HLA-DQB1, IL13, NAMPT, CXCL8, CCL11
Column: mmc1.xlsx-Sheet3-ligand

Genes (110): MET, NTRK3, L1CAM, PLXNB2, PLXNA2, VCAM1, NTRK2, EPHB4, CADM3, TNFRSF14, KDR, IL13RA2, PTPRZ1, FLT3, FGFR1, ITGAL, SDC4, CD4, SORT1, LILRB3, CSF3R, SPN, CD8A, CD28, CXCR2, CCR2, INSR, IGF1R, CSF1R, ICAM2, FGFR2, ACKR1, NOTCH3, CDH11, TNFRSF1B, CD22, NOTCH2, PRLR, CALCRL, C3AR1, NUCLEOLIN, IL1R2, JAG1, HAVCR2, ERBB3, FGFR3, EGFR, KIT, CAP1, CD44, EPHB2, PTPRC, TNFRSF10A, JAM3, JAM2, FPR1, FLT4, NOTCH4, TNFRSF4, CD244, TNFRSF17, NGFR, TLR4, IL4R, TEK, CD40, PDGFRB, IL13RA1, EPHA3, CD36, CD34, CD74, EPHA5, TNFRSF12A, GHR, CD99, NOTCH1, PODXL, PTPRM, LTBR, AXL, NEGR1, SDC3, ACKR3, CXCR4, PDGFRA, LRP1, CDH2, PLXND1, PILRA, FLT1, EPHA4, TNFRSF1A, EPHA7, CD47, SDC2, CCR1, CD55, CDH5, FGFR4, MPZL1, C5AR1, NTRK1, ESAM, EPHA2, PECAM1, ICAM1, CCR5, ERBB4, PLXNB1
Column: mmc1.xlsx-Sheet3-receptor

Genes (57): KIT, PECAM1, IGF1, CD99, GRN, ITGB2, FLT3, TNF, CHDH, FN1, LIFR, TNFSF10, MPZ, ESAM, TNFSF14, APP, NGF, TNFSF12, F11R, GP1BA, VEGFA, BTLA, OSM, L1CAM, CD48, PTPRC, SELL, PROS1, CD22, TNFRSF4, IL2, CD86, ADGRE5, MSTN, CALCR, THBS1, VTN, NAMPT, CD46, PTN, FCER2, IL6, THY1, CDH5, IL1A, CSF3, CD40, HGF, MIF, IL4, TNFSF13B, SEMA3F, CD80, EGF, LTA, PTPRM, CRYGC
Column: mmc1.xlsx-Sheet3-pathway_name

Genes (196): GH1, BDNF, BMP2, TGFB3, BMP4, RETN, HLA-DRA, HLA-E, CD80, RELN, CCL3, HLA-C, JAM2, C5, CCL13, HLA-DMA, HLA-DOB, FGF10, TNFSF10, CXCL3, APP, CCL11, FASLG, SEMA3F, POSTN, JAM3, THBS2, TNFSF14, PDGFC, AREG, AGRN, COL6A1, VEGFC, LAMA4, FGF9, LAMA5, NAMPT, PDGFB, ANGPTL1, LGALS9, IL34, EFNB3, CDH5, EDN1, CNTN2, KITLG, HLA-DQB1, CNTF, JAG2, ANGPTL4, HGF, COL4A2, BTLA, HLA-DQA1, HLA-DPB1, PRSS3, HSPG2, SEMA3C, HLA-DMB, SEMA5A, COL1A1, VEGFB, NTF3, PTPRC, VSIR, EFNB2, CD6, L1CAM, GDF5, SIGLEC1, SEMA7A, HLA-DOA, TNFSF12, ANGPT1, SELL, NPPC, PDGFD, SPP1, COL6A3, HLA-F, CD99, ADGRE5, CSF1, CXCL12, GRN, CCL2, PROS1, CCL18, GAS6, ADM, CCL5, GDNF, PECAM1, FGF5, JAG1, MSTN, CSF2, LAMB2, ICAM2, TNC, CCL14, ICAM1, FGF7, HLA-DPA1, CDH2, LAMC1, ALCAM, FCER2, CD46, EFNA1, HLA-DRB5, CD86, FGF2, HLA-DRB1, PTPRM, GP1BA, FLT3LG, CXCL8, ITGB2, HLA-A, TNF, CD34, NRG1, VTN, TNFSF11, MDK, PSAP, OSM, C3, TGFA, IL1B, IGF1, EGF, TNFSF13B, IL13, CCL4, INHBA, IFNG, COL1A2, WNT5B, ANXA1, SEMA4D, EFNA5, HBEGF, COMP, NGF, SELPLG, PTN, FN1, CXCL2, IL1A, IL6, F11R, HLA-DQA2, TGFB2, IL33, ANGPT2, EREG, DLL4, THBS1, RARRES2, SEMA4A, SELE, PGF, THY1, TGFB1, SEMA6B, COL6A2, IL15, MPZL1, ICAM5, CCL3L1, VEGFA, CADM1, NPPA, HLA-B, LIF, PRL, THBS3, ESAM, CSF3, LAMB1, OCLN, CD22, FGF1, CD40LG, COL4A1, CD48, IL7, TNXB, LTA, SEMA6A, ANGPTL2, PDGFA, EFNA4, MIF
Column: mmc1.xlsx-Sheet4-ligand

Genes (142): EPHA5, CTLA4, FLT3, CXCR2, CD55, MET, TLR4, ACKR1, CALCRL, EPHA7, PDGFRA, CD74, FZD6, OCLN, SELP, KIT, ICAM1, F2R, NTRK2, SORT1, TNFRSF14, NTRK3, FLT4, FGFR4, CR2, FZD4, KDR, NOTCH3, IL13RA1, CCR1, CNTN2, NTRK1, CD47, TNFRSF17, CMKLR1, EPHA3, PTPRC, PLXNA1, JAG1, FAS, PTPRM, CD99, TEK, SELL, NOTCH1, CD244, PECAM1, FGFR3, EPHA4, CSF1R, CXCR4, TNFRSF1B, SELE, CD4, JAM3, CD209, NGFR, TNFRSF10A, CDH2, PARD3, LILRB1, TNFRSF11A, PLXNC1, AXL, FPR1, CADM1, PDGFRB, LRP1, ICAM2, SDC4, EPHB4, CD22, FGFR1, PLXNA2, SDC3, TNFRSF1A, EGFR, ITGAL, CD28, ALK, MRC1, MPZL1, PLXND1, CD8A, PLXNB2, SDC1, F11R, CDH5, TNFRSF11B, CD36, EPHB2, EPHA2, ERBB3, FLT1, GLG1, NOTCH4, ESAM, EDNRA, NOTCH2, FZD8, ACKR3, ERBB4, LILRB3, PILRA, NPR2, TNFRSF13C, IL13RA2, PRLR, GPR37, LTBR, CD40, CCR2, INSR, SPN, KIR2DL3, NUCLEOLIN, NPR1, PODXL, TNFRSF12A, HAVCR2, CD44, IGSF11, CD6, CDH11, SDC2, IL1R2, CCR5, CD34, CAP1, C5AR1, C3AR1, CSF3R, ALCAM, VCAM1, L1CAM, FGFR2, PLXNB1, JAM2, IGF1R, GHR, FZD1, DAG1
Column: mmc1.xlsx-Sheet4-receptor

Genes (75): PROS1, PRL, AGRN, BTLA, VSIR, F11R, CD86, CHDH, PTN, CDH5, CSF3, SELL, CD48, TNFSF12, NPR2, PSAP, EGF, NPR1, TNFSF11, OSM, CD22, CALCR, GP1BA, CRYGC, TNF, TNFSF13B, MPZ, SPP1, LTA, CD6, SELPLG, ITGB2, MIF, ALCAM, CD46, SEMA3B, VEGFA, RNASE2, THBS1, GRN, FLT3, PTPRC, HGF, TNFSF14, L1CAM, IGF1, FASLG, IL4, SEMA3F, CD40, SELE, LIFR, NGF, OCLN, THY1, GDNF, KIT, RELN, PTPRM, ESAM, IL1A, IL6, CD34, VTN, FCER2, NAMPT, ADGRE5, MSTN, TNFSF10, IL2, CD80, FN1, PECAM1, CD99, APP
Column: mmc1.xlsx-Sheet4-pathway_name

Genes (292): DGKH, ACP2, A2M, SPRED1, PPFIBP1, TMEM107, CSTB, DPYSL3, BNIP3, COL1A2, COL6A1, PRDX1, MMP12, FAM20A, HK2, SLC7A8, SERPINF1, TXN, CD109, CBR3, VSIG4, C1QB, GBP5, FABP4, CTSZ, USP53, C1orf56, RHOC, TCEAL9, SERPINE1, LDHA, MMP14, C1orf21, CEP15, C11orf21, BAG3, EGLN3, BGN, CSTA, SPARC, CDC42EP1, S100Z, ANKH, TUBB6, MRAS, LTC4S, ACOT7, NUPR1, HACD3, BOLA3, CXCL3, FCGR2B, KCNMA1, ANKRD22, MARCO, TRIP6, PTGR1, NNMT, TNS1, ECM1, ETV5, MMP2, PDLIM1, OPTN, CDKN2AIP, LIMD2, SDC3, DAB2, SIGLEC14, TSC22D1, SLAMF9, SLC31A1, MOB3B, CD22, TBC1D7, SLC5A3, IGFBP6, CD59, AK4, RAI14, GALM, RASGRP3, P4HA1, PMP22, CD63, MT1H, VEGFB, DCN, INHBA, AGRN, P4HA2, FOLR2, ENG, MT1E, CAMSAP2, RASAL2, IL18BP, IL4I1, SLC16A10, TMEM140, LUM, ENPP4, HPGDS, GPX3, ARHGAP18, BEX3, PFKP, IFI27, CD81, CASP2, GBP1, ABCG1, HSPB1, EMP1, SDC2, LGMN, MMP3, P2RY13, C1orf54, SLC2A5, BCAT1, PDCD1LG2, MMP19, HSD3B7, PRSS23, PSD3, GBP3, CXCL10, ABL2, SELENOM, NRP2, CCL13, SLC41A2, CAVIN1, TGM2, COL1A1, HLA-DQB2, NCS1, FAM162A, SPIRE1, GSDME, CA12, TUBA1C, CCL8, HLA-DQA2, CTSL, GPNMB, RAB24, CA2, CXCL1, FCGR3A, CCL5, C2, CCL18, SLC2A1, CRIP2, COL3A1, GEM, LGALS3BP, TNNT1, PLAU, FLNB, SCD, SLC12A8, CLEC2D, CTSK, HMOX1, MYOF, FILIP1L, DHRS3, STOM, PDPN, APOL1, CSF3R, COL5A2, HLA-DPB1, HDAC9, SLCO2B1, OLFML2B, PXDC1, TNC, GLIS3, EGR2, SPP1, MAF, PDGFB, ARID5B, TSTD1, PARP8, FN1, ERO1A, SLAMF8, TCN2, ACKR3, MAPK13, RGS1, MB21D2, MYO1C, FPR3, GIPC1, SPR, ME1, TMEM273, COL8A2, PPIC, ACE, SLC39A8, NBPF14, NAV1, PAPSS2, MSANTD3, COLEC12, SERPING1, LRP12, CCL7, IGFBP2, CCL2, NRIP3, C1R, CDCP1, COXFA4L3, C1QA, PTGIR, SYT11, CLDN7, HLA-DOA, COMP, IL7R, CCND1, PHLDA3, CCND2, RGCC, RCAN1, SLC28A3, LMNA, PTCH2, TMEM51, IL6, LSS, RBKS, POSTN, TMEM176A, RAB13, FBP1, NPDC1, FLT1, CD276, TUBB2A, CLEC5A, ITGB5, RALA, SLAMF7, RNASE1, BHLHE41, FMNL2, CXCL5, HLA-DQA1, NFE2L3, HLA-DRB1, MATK, GATM, COL6A3, TMEM176B, NBL1, SIGLEC10, PLTP, NRP1, HAPLN3, MRC1, CCN2, STEAP3, ERRFI1, PGM2L1, C1QC, PDLIM4, P2RX1, NECTIN2, SEPTIN11, CLIC4, VMO1, ENO2, CSF1, ARHGAP22, POLR1F, LHFPL2, GSN, CTSB, ATF5, BMAL2, PRXL2A, KIFC3, CD40
Column: mmc1.xlsx-Sheet5-X

Genes (109): PDE3A, HDAC8, FPR1, GPBAR1, PSMB9, MAOA, DUSP3, FCGRT, PRCP, ITK, GUSB, STAT1, S1PR5, RORB, ACACA, CETP, MAP2K2, XDH, TRIM24, MARK4, GPR17, GRIN1, PRKCZ, RPS6KA6, PRKACA, CDC25B, SLC2A1, KDM1A, TDP1, NR1I2, ROCK1, CA7, ACE, GSTP1, CHRM5, ALPL, TTR, F13A1, STING1, YES1, APEX1, KLF5, ALOX12, CASP8, NFKB1, CHRNB4, QRFPR, GPR55, FFAR4, PDE11A, ACVR1B, AAK1, CDK1, IL23R, METAP2, CAPN1, ZAP70, TLR8, OPRD1, PKN1, CDK2, TOP2A, KDM6B, SERPINE1, NTRK3, ITGB1, CLK4, ABCC1, C5AR1, FPR3, SCD, CDK5, GLRA1, SLC6A3, ADRB1, TFPI, HSD17B10, SLC6A5, CHUK, NOS2, DCUN1D1, PSMB1, ADAM10, DRD2, CTSD, THRA, BLM, NOS3, FPR2, PROC, SLC9A1, NR3C2, HDAC5, RPS6KA1, OPRM1, RET, GLS, EGLN1, ERAP1, KEAP1, ACVRL1, CYP3A4, CHEK1, GRM5, LGALS3, CACNA1B, CSNK2B, FFAR2, SAE1
Column: mmc1.xlsx-Sheet6-ent-Epicatechin

Paper: PMC13627814
